Gene lists read by software from the paper's tables and supplementary files (Rummagene). Names were converted to human gene symbols, whatever the organism studied; row order is not kept.

Genes (5): TLR2, TLR5, TLR4, TLR3, TLR9
Column: cti201622a.nxml--Toll-like_receptor
Caption: thinking favors the local delivery of CpG–ODN conjugated antigens for the treatment of cancer (**Table 1**)  Clinical development: vaccines/vaccine adjuvants/prophylacticsTLR4TLR2TLR3TLR5TLR7/8TLR9

Paper: PMC4910119
